Paper: PMC9328843
Source: Rummagene, which extracts columns of genes from supplementary tables. Genes are given as human symbols even where the study used another organism, and not in the table's order.

Column: mmc1.xlsx-Table_S1-Table_S1_List_of_RBPs_in_COVID-19; mmc1.xlsx-Table_S2-Unnamed_0
Caption: Supplementary Tables
Genes (90): RPL8, RPS5, PEBP1, HNRNPAB, RPL6, RPL13, CFL1, RPL36AL, YWHAZ, G3BP2, RPS12, PPIA, RPS10, RPS26, LASP1, EIF4H, HNRNPL, YTHDF2, GSPT1, ACTB, RPL15, PUM1, USO1, TAGLN2, MOV10, RTCB, FUBP3, RPL18A, LARP4, EIF4G1, HNRNPA2B1, STIP1, RPL7A, HNRNPA3, RPS3, PFN1, ACTR2, CSDE1, HNRNPA1, EIF3L, RPS4X, HDLBP, UPF1, GPI, CNBP, DDX3X, EIF3E, EIF5A, PPP1CB, GALNT1, APOE, ACTA1, CCT3, PABPC4, SND1, LIN28B, HNRNPA0, EIF3G, PABPC1, RPL3, SHFL, SYNCRIP, ATXN2L, SCFD1, EGFR, EIF3C, IGF2BP1, YBX1, RAB6A, PGK1, RPL28, RAB7A, EEF2, EIF3H, ANXA1, G3BP1, SERBP1, PPP1CC, PCBP2, RPS11, RPL21, EIF4B, EEF1A1, RPS14, LSM14A, CAPRIN1, DDX1, RPS2, RBMS2, GDI2

Column: mmc1.xlsx-Table_S4-Table_S4_RBP-Brain_Disease_Interaction; mmc1.xlsx-Table_S6-Unnamed_0
Caption: Supplementary Tables
Genes (55): LASP1, RPL18A, PPIA, STIP1, PABPC1, GALNT1, RPS10, HNRNPA2B1, HNRNPA3, RPS3, YWHAZ, PUM1, EEF2, CNBP, UPF1, APOE, EIF5A, PPP1CB, PEBP1, EIF4G1, EIF4B, HNRNPA0, CSDE1, USO1, CFL1, PCBP2, HDLBP, DDX3X, DDX1, GPI, RPL15, G3BP1, GSPT1, CAPRIN1, EEF1A1, ACTB, EIF3H, MOV10, ACTA1, RPL3, SND1, PGK1, EGFR, EIF4H, PFN1, ANXA1, LIN28B, GDI2, RAB7A, SYNCRIP, ACTR2, RPL13, RPS26, CCT3, HNRNPA1

Column: mmc1.xlsx-Table_S9-Unnamed_1
Caption: Supplementary Tables
Genes (9): RPS3, EIF5A, RPS10, EEF1A1, LIN28B, EIF4B, PABPC1, MOV10, RPL18A
